Paper: PMC3932797
Gene lists read by software from the paper's tables and supplementary files (Rummagene). Names were converted to human gene symbols, whatever the organism studied; row order is not kept.

Column: v1.xml-Table_3-Genes
Genes (13): MACROD2, KIF26B, CNTNAP2, WWOX, RUNX1, PRKN, CTNNA3, DMD, PDE4D, IMMP2L, GMDS, CDKN2B, FHIT
